Paper: PMC6038259
Gene lists read by software from the paper's tables and supplementary files (Rummagene). Names were converted to human gene symbols, whatever the organism studied; row order is not kept.

Column: 13048_2018_Article_429.nxml--Gene
Caption: Interestingly, both tissue block and FDOV1 harbored PIK3CA H1047R mutation and ARID1A frameshift mutations (p.L**2**)  Copy number variant (CNV) of FDOV1 by whole-exome sequencing (WES)Upregulated GenesZNF217MYCDOT1LMCL1RAD51Downregulated GenesNRASTP53AURKBSTK11CRLF2
Genes (17): NOTCH2 ZNF217 KMT2D ARID1B ABL1 KMT2C RNF43 CTNNA1 ERBB4 TGFBR2 MAP3K1 PIK3CA ARID1A ROCK2 KMT2A SPOP FOXP1

Column: 13048_2018_Article_429.nxml--Unnamed_0
Genes (10): TP53 ZNF217 CRLF2 NRAS DOT1L MYC RAD51 AURKB STK11 MCL1
